Source: Rummagene, which extracts columns of genes from supplementary tables. Genes are given as human symbols even where the study used another organism, and not in the table's order.

Genes (163): ZBTB45 ZNF197 CWC25 USP4 TM9SF1 NR1H2 RAB26 DPY30 PBXIP1 TRIP6 RAB11FIP5 ASF1B PCNX3 DSCC1 ZNF544 LRRC8E DPP3 TARS3 MLLT6 KIFC1 ZNF76 JMJD6 SIRT5 HDAC10 ETHE1 ATAT1 RANBP2 SNAPC4 ATP6AP1 ENO2 ELMO2 MCRIP2 MECP2 DHRS13 USP54 ATR SLC12A9 RAB5B INPP5B IL17RC GEMIN7 TARS2 INTS2 MRM2 ZNF512B SHKBP1 MCOLN1 TBCCD1 ATP13A1 AKAP8L GLYR1 PTPRH CRTC2 NEK8 EHMT2 STYXL1 SCAI CCDC159 CAMK2G VSIG10 RNPS1 YWHAB ACYP1 SRF SS18L1 RSBN1 ABCA7 CLN6 ZDHHC4 CXXC1 CRYZL1 MEN1 SF3B2 DNAJB14 CHD4 ARNT SLC25A19 RNF31 ACRBP ARAP3 PHF13 PIKFYVE MAPK11 HDAC3 DNAAF3 TAPBP IFNAR2 CCDC88B GDI1 WDR74 MRPL2 SIDT2 U2AF2 SOS2 SCAMP2 MVD ATG9A NECTIN2 LRRC23 MRPL10 SIRT7 MAFG SLC25A44 COPG1 CLK2 INPP5K MTA2 ANO9 SYP BDH2 ZNF530 P3H3 SUN1 PSMD9 PITPNA LAMB2 GTF2H4 PUF60 WBP2 TSEN54 ZNF649 ATXN7L2 MAPKBP1 STX5 GPATCH3 E2F1 SIN3A SEMA4C NDUFA7 TMEM245 KLHL12 TMEM62 FBXL19 PAFAH1B2 STIM1 PIGS SLU7 DMWD KLC4 AXL EEF1AKMT3 ICAM3 LSR ATP6V0C HYAL1 FGF11 CDK2 MAPK12 MRPL38 BRPF1 CORO2A HMGCL ADAM15 CHD8 PACSIN3 YJU2B DHRS4 NIPSNAP1 NDUFB6 VAC14 CAMTA2 PTGR2 CNN2
Column: MSB-18-e10682-s016.xlsx-Dataset_EV3-SLC35E2
Caption: the rest of the analysis, unless indicated otherwise (see Materials and Methods and Dataset **[Link]**)  Dataset EV3  Click here for additional data file

Genes (163): LLGL2 GET4 TRAF4 ORAI3 CYB561D1 C6orf136 AMDHD2 MAP2K7 PLPPR2 ZNF134 CFAP251 MAN2C1 HNRNPUL1 USF2 UCKL1 SFXN5 PHLDB3 MAP4K2 MRI1 ZNF410 PHF1 GOLGA1 IRF9 ZNF8 TOMM40 LTBP4 ANKRD39 VCPKMT PRKACA CTSK CISD3 CRYGS INTS15 PPP3CB TAGLN SYT5 USP19 GDI1 RAVER1 WSB2 GALE FAM50A TRAF7 THOC5 MAPK12 PHTF1 PPP1R37 ECI1 DONSON PMF1 SUOX POLD1 CALML4 SCAMP3 MLH3 CCNDBP1 MTF1 ENO2 MEMO1 TAF2 ULK3 SIGIRR CUL7 FCHSD1 TMEM120A CRELD1 PIP4K2B CARD9 CTNNAL1 STX5 BBS1 PACS1 NECAB3 GMIP ROGDI OGG1 ABCA7 TUBGCP6 AKAP8 UNC13D VARS2 GPN2 CCDC138 EPN1 CUL9 RRM1 PNPLA6 SPAG7 MIF4GD TOPORS OSBPL7 PMVK HDAC10 THAP3 TRIM14 DEF6 CYBA ARHGAP45 TUT1 RGL2 NOP2 RABIF SLC35H1 UNC119 IRAK1 RAB5B PTH2R SIPA1 IPO4 MAD1L1 SIDT2 TM2D3 ATN1 TNNI3 SIRT7 NOL7 MBD1 BRIP1 JMJD7 SLC27A5 PRICKLE3 SUPT16H ARFGAP2 MTSS2 ZNF35 DMPK DIAPH1 PCYT2 SCRIB ABCB6 DENND4B HYAL3 CHRNB1 ECM1 SRRT EFNA4 LAMTOR3 NDST2 PTK7 SLC9B2 HMCES FLOT2 DHRS4L2 SLC44A4 C3orf62 TRIP6 IL10RB NXF1 LPAR5 TSFM WDR90 MTG2 RPS6KA4 MYO1C TRIM65 INPP5K GNB3 CD320 ZBED8 ZNF577 XRN1 PABPC1L MXRA7
Column: MSB-18-e10682-s016.xlsx-Dataset_EV3-CDK11A
Caption: the rest of the analysis, unless indicated otherwise (see Materials and Methods and Dataset **[Link]**)  Dataset EV3  Click here for additional data file

Genes (254): DDX51 SBDS DAZAP1 DDX59 PHF6 XRCC6 NPM1 PES1 PUM2 EXOSC9 RBM47 RPS3A NAA15 EIF4B NUFIP2 U2AF1 HNRNPC ZC3H8 HNRNPA1 UPF2 TIAL1 PCBP1 MBNL1 AQR ADAR WDR43 DDX1 AKAP1 KRR1 AKAP8L ZNF622 FXR2 RPLP0 HNRNPM UTP3 TRIP6 HNRNPU WDR3 DDX55 XRN2 SRSF5 DDX52 UTP18 AGO2 TUFM EIF3G DDX3X CELF1 NCBP2 POLR2G RBM25 RO60 CIRBP SRSF1 HNRNPAB TRIM56 NKRF RBM27 BCLAF1 GRSF1 UBE2L3 DNAJC2 NSUN2 ZRANB2 SSB RBM3 PPP1R8 FASTKD1 PUS1 RAVER1 SFPQ AATF NOL12 EEF2 MSI2 SRP68 CPSF6 HNRNPA2B1 NUP35 MARK2 PABPN1 STIP1 DKC1 SMN1 CALR QKI RPS5 RTF1 MAGOH SF3B4 PTBP1 UPF1 SRSF7 SUPT6H ASCC1 AGO1 PAPOLA LARP7 CEBPZ EFTUD2 HNRNPLL ACO1 G3BP1 RBFOX2 NFX1 HSPD1 SRSF3 FUBP3 IGF2BP3 GTF2F1 MAK16 DDX47 FXR1 HNRNPF DHX30 FUS ILF2 RPS10 CCDC124 GRWD1 CCAR1 AUH SLTM EIF2S1 MTPAP RBM15 SMNDC1 TFIP11 FIP1L1 FMR1 SND1 IGF2BP1 ATP5F1C SRFBP1 CPEB4 GPKOW CNOT7 APOBEC3C SRSF9 SART3 LARP4 AGO3 DDX6 SUCLG1 RBM22 ESF1 ABCF1 IGF2BP2 EIF3D CSTF2T PA2G4 KHDRBS1 DDX21 HNRNPUL1 PRPF8 EIF2S2 STAU1 RPL23A HNRNPK KHSRP PCBP2 MATR3 PPIG PABPC1 CCAR2 DDX19B XPO5 WRN NELFE PRPF6 SRPK2 NONO BOP1 CNOT8 LSM11 LIN28B KIF1C ILF3 RCC2 AKAP8 RBM17 PABPC4 SERBP1 SF3A3 G3BP2 GLRX3 METAP2 DDX5 FASTKD2 SNRNP70 CPSF7 SAFB2 RACK1 DNAJC21 AGGF1 DROSHA SF1 EWSR1 PUM1 PKM SNRNP200 FAM120A PARN HNRNPL TARDBP EIF4G1 RBM34 EIF3A NUSAP1 AARS1 PUF60 DDX24 PPIL4 DDX27 TAF15 HLTF BUD13 NIP7 EIF4G2 XRCC5 SSRP1 TRA2A RPS3 RBM39 HDGF UCHL5 PNPT1 TIA1 DDX28 RECQL EIF4A3 FKBP4 SUB1 RRP9 SLBP CKAP4 SF3B1 BCCIP U2AF2 SRSF4 FTO HNRNPA0 GEMIN5 YTHDC2 RPS2 SUPV3L1 CSTF2 YBX3 ETF1 SUGP2 PSIP1 RPS19 HNRNPD FASTKD4
Column: MSB-18-e10682-s014.xlsx-Dataset_EV15-Experiment_target
Caption: 245 genes (440 experiments) done in K562 and/or HepG2 were analyzed using DESeq2 (Dataset **EV15**)  Dataset EV15  Click here for additional data file

Genes (186): SS18L1 ABHD14B ICAM3 GPATCH3 NDRG4 DPP3 CCDC88B TMEM62 ZNF512B ANO9 GRAMD1C MECP2 AIFM3 ARAP3 RNF31 RAB8A ASIC1 CRYZL1 ZNF544 MCRIP2 ARMH3 ANKRD13D YJEFN3 HYAL1 DNAJB14 FURIN ZNF76 CELSR3 AOC2 BDH2 KMT2D BBS7 MRPL10 ZDHHC4 CLN6 NR1H2 ENTPD2 ALKBH6 NECTIN2 CA11 PHF13 ZNF197 PUF60 GTF2H4 SPICE1 INTS2 BRWD1 USP4 USP54 SOS2 TRAPPC10 SEMA4C NDUFA7 DMWD TARS3 NDUFB6 JMJD6 AKAP8L RAB5B PORCN MAFG ATR GDI1 MLLT6 SLC25A19 PACSIN3 WDR74 CRTC2 DSCC1 FIS1 RANBP2 IFFO2 YWHAB KHDC4 MYO5C GEMIN7 UXT PIM2 STYXL1 TMEM245 RELB KDM3B HDAC10 RNF43 ATXN7L2 CHD8 CAMTA2 GRIN2D HPS1 KIFC1 EEF1AKMT3 DHRS13 STX5 CCT6A MTA2 ZNF649 CUX1 ETHE1 WDR90 KLC4 GLYR1 LRRC8E FANCG HDAC3 CWC25 SIRT5 PITPNA CCDC159 BRPF1 RDH11 SCAMP2 MEN1 MPZL2 PIGS CAMK2G GRIPAP1 CXXC1 SMPDL3B NIPSNAP1 KLHL12 TMEM109 FGF11 ZBTB45 SRCAP UFC1 PTGR2 ATAT1 RSBN1 ATG9A SIRT7 GSTO1 SCAMP3 PBXIP1 VSIG10 MRM2 MTARC2 MRPS18B SIN3A SLC12A9 ELMO2 INPP5B ACYP1 IL17RE HMGCL FBXL19 DNAAF3 ASF1B ATP6AP1 MAPKBP1 SCAI UFD1 SIDT2 PODXL2 ENO2 ATP13A1 VAC14 DHRS4 ABCA7 CGN YJU2B IFNAR2 SLC25A44 DPY30 TAPBP PRRG2 KLC2 MAPK11 CDK2 MAPK12 CLK2 E2F1 CORO2A TMEM145 NOL9 MRPL2 CRAMP1 SRF P3H3 PCNX3 TM9SF1 COPG1 RAB11FIP5 IRF6 LRRC23 MBOAT7 IL17RC
Column: MSB-18-e10682-s015.xlsx-Dataset_EV5-KLHL17
Caption: the rest of the analysis, unless indicated otherwise (see Materials and Methods and Dataset **[Link]**)  Dataset EV5  Click here for additional data file

Genes (185): SUOX ZDHHC23 BRIP1 WSB2 SCRIB CUL7 TRIM14 ULK3 XKR8 RAVER1 VCP ATN1 C1orf74 ZNF8 PHTF1 HYAL3 PPP1R37 AOC3 SIGIRR GDI1 NXF1 MAP2K7 SLC35H1 SFXN5 GNB3 ABTB1 RPS6KA4 DIAPH1 THOC5 IRAK1 UNC119 CD320 TAF2 SIPA1 EBP GMIP CRELD1 MAP4K2 DENND4B ARHGAP45 RGL2 MIF4GD TMC4 SYNE4 DHRS4L2 CUL9 CTNNAL1 TUT1 MXRA7 TNNI3 VARS2 GALE CCNA2 TSFM PRKAG1 PABPC1L TUBGCP6 CFAP44 MTSS2 IPO4 MEGF8 NOL7 FLOT2 ZNF577 TMEM120A PCYT2 RABIF DONSON FCHSD1 MPZL3 SUPT16H CHRNB1 C22orf39 LZTR1 MTF1 THAP3 RAB1B WDR90 OSBPL7 MRI1 GNB5 MEMO1 PPP3CB IL10RB CCNDBP1 PCBP4 GOLGA1 BBS1 GPN2 INPP5K PIP4K2B C6orf136 CLDN15 KCND1 DMPK CLASRP SPAG7 ENO2 LAMTOR3 SLC27A5 PWP2 UCKL1 ZNF35 ENTREP3 HSH2D SH2B2 AKAP8 OGG1 REEP2 PMF1 IRF9 ARFGAP2 VCPKMT RAB5B GRWD1 FAM50A PHLDB3 ZNF410 SSH3 PLEKHG5 RHOT2 MAN2C1 MTARC1 TRIP6 SLC9B2 HDAC10 HMCES KCNIP2 MTG2 PLPPR2 SLC35A2 SLC26A6 PTK7 CALML4 NECAB3 PSMG1 PRR12 TMEM265 GSTO2 PHF1 MBD1 ALDH4A1 XRN1 FES ORAI3 NPDC1 ELK1 TAGLN TOPORS TUFT1 SMARCD1 SETD6 IL17RC SIRT7 JMJD7 MAPK12 TM2D3 C3orf62 USP21 POLD1 TOMM40 NDST2 CILP2 TMEM132A CCDC138 ABCB6 DEF6 CYB561D1 ATAT1 PRKACA INTS15 VTI1B CISD3 PYROXD2 ROGDI MAD1L1 RIT1 PMVK DBP SUPT4H1 SCAMP3 STX5 SUMF2 MLH3 ANKRD39
Column: MSB-18-e10682-s015.xlsx-Dataset_EV5-PLEKHN1
Caption: the rest of the analysis, unless indicated otherwise (see Materials and Methods and Dataset **[Link]**)  Dataset EV5  Click here for additional data file

Genes (187): MRPL38 AOC2 BRPF1 ZBTB45 GPATCH3 PACSIN3 BLTP2 PIGS CDK2 ATAT1 KIFC1 CLK2 NAE1 PHF13 SEMA4C KMT2D HSPA12A DHRS4 HMGCL MYO5C ZNF544 CNN2 CRAMP1 E2F1 RNPS1 ICAM3 ATG9A YJU2B PLA2G6 GLYR1 CRYZL1 USP54 BBS7 WDR74 SCAMP3 RAB5B SF3B2 MTA2 ZNF76 TAPBP EEF1AKMT3 SNAPC4 TMEM109 EHMT2 ACYP1 SLC25A44 MCRIP2 PARP10 AIFM3 DMWD SCAI TMEM245 CCDC183 RAB11FIP5 ABHD14B NECTIN2 KHDC4 TMEM62 THRAP3 SRF PCNX3 CCDC159 SGO2 RELB NOL9 HDAC10 FGF17 GDI1 NDUFB6 LRRC8E AXL IL17RE WDR90 CXXC1 IFNAR2 TMEM145 CLN6 PIM2 BDH2 PITPNA ATP6V0C ASF1B MECP2 CAMK2G UFC1 STYXL1 ALKBH6 GTF2H4 MAFG HDAC3 PBXIP1 PPRC1 SIN3A INCA1 FGF11 STX5 DTX3 LSR MPZL2 TM9SF1 RAB26 TSEN54 SLU7 MLLT6 RANBP2 MAPK12 GEMIN7 USP4 VSIG10 INPP5K CSF3R SOS2 SIDT2 FN3K DPP3 ATR C11orf52 P3H3 STIM1 NR1H2 ANKRD13D PUF60 RNF31 ATP6AP1 FURIN ELMO2 MTARC2 VARS1 ABCA7 INPP5B CRTC2 CCDC106 SYP ADAM15 RSBN1 CCDC40 PSMA5 TBCCD1 MRPL2 INTS2 NOP2 CAMTA2 SIRT5 ARNT MEN1 DPY30 WBP2 AKAP8L GPD1 PTGR2 PODXL2 BRWD1 ATXN7L2 NDUFA7 RAB8A DNAJB14 CHD8 KLHL12 SSRP1 ENTPD2 ZNF649 MRM2 TARS3 SS18L1 COPG1 ETHE1 UFD1 IL17RC KLC4 MCOLN1 PAFAH1B2 LSM2 HPS1 CORO2A CHD4 NABP2 CWC25 KDM3B PSME3 SLC25A19 PIP4K2C FBXL19 SPNS1 MAPKBP1 U2AF2 DHRS13 BNIP2
Column: MSB-18-e10682-s012.xlsx-Dataset_EV2-SLC35E2
Caption: the rest of the analysis, unless indicated otherwise (see Materials and Methods and Dataset **[Link]**)  Dataset EV2  Click here for additional data file

Genes (186): BBS1 HSH2D EFNA4 LLGL2 PSMG1 DIAPH1 IL10RB CISD3 PRICKLE3 ANKRD39 AKAP8 PLPPR2 SLC39A5 PRKACA HNRNPUL1 FES PHTF1 PNPLA6 IPO4 TRAF7 POLD1 CALML4 RGL2 STX5 RHOT2 TUT1 MEMO1 SLC35A2 IFFO1 OGG1 JMJD7 IRAK1 DENND4B TMEM132A TUBGCP6 CRYGS PMVK DMTN C22orf39 CTSK AOC3 DONSON BRIP1 LZTR1 ARHGAP45 ARHGEF25 SCRIB CCNA2 GNB5 CNOT12 AOX1 LAT VCPKMT MTARC1 MTF1 TAGLN TRIM65 PCBP4 PHLDB3 RRM1 DHRS4L2 PLEC SLC44A4 MRPS15 ZBED8 MNMIP1 WDR90 RAB5B USP21 CUL7 BAIAP2L2 WSB2 LAMTOR3 HDAC10 MPZL3 U2AF2 SYNE4 SORT1 SIPA1 CRELD1 CCDC138 GPN2 TM2D3 PTK7 PRKAG1 SSH3 PLEKHG5 ARFGAP2 UNC13D ROGDI MLH3 TERB1 DTX3 REEP2 GAA PIP4K2B PACS1 NXF1 DEF6 TOMM40 NPDC1 SIRT7 MRI1 PMF1 MIF4GD COX14 ZNF577 USF2 SPAG7 SFXN5 NOLC1 NDST2 SPMIP5 NOL7 TOPORS CLASRP ABCB6 ORAI3 PPP1R37 SCAMP3 HMCES SLC35H1 MEGF8 MAP4K2 UNC119 SUPT16H ABTB1 GNB3 RAVER1 NECAB3 VWA7 ZNF8 SUOX CARD9 TRIM14 RIT1 NOP2 VARS2 MAD1L1 VARS1 GDI1 GALE CAMTA2 MBD1 PPP3CB ENTREP3 DMPK C6orf136 AMDHD2 CD320 CTNNAL1 TBCD RABL6 TSFM SLC9B2 DIXDC1 CYB561D1 ECI1 PYROXD2 C3orf62 EPN1 FLOT2 SIDT2 IRF9 GTF2A2 ZNF410 RABIF THAP3 MYO1C IL17RC ABCA7 CUL9 CHRNB1 MTG2 TMEM120A CCNDBP1 RSKR SLC27A5 XRN1 GOLGA1 FAM50A MAP2K7 PHF1 INPP5K MAN2C1 AOC2
Column: MSB-18-e10682-s012.xlsx-Dataset_EV2-CDK11A
Caption: the rest of the analysis, unless indicated otherwise (see Materials and Methods and Dataset **[Link]**)  Dataset EV2  Click here for additional data file

Genes (166): ARNT MECP2 DMWD SLC12A9 VSIG10 RSBN1 DPP3 ZDHHC4 GEMIN7 TMEM245 KLC4 BRWD1 CELSR3 SLC25A19 ATR IFNAR2 TAPBP PIM2 GDI1 KMT2D MYO5C ETHE1 ATP13A1 KHDC4 ATG9A PTGR2 PORCN PHF13 ACYP1 IFFO2 ASIC1 DNAJB14 MPZL2 TM9SF1 INPP5B MATN3 RDH11 RANBP2 SIRT5 SS18L1 COPG1 ZNF544 SCAI NIPSNAP1 HMGCL NHS U2AF2 LSM2 CAMK2G MRPL2 SIRT7 UXT ANO9 ABHD14B WDR74 INPP5K TARS3 TRIP6 SPICE1 CA11 ALKBH6 ALDH3B1 VAC14 TMEM62 CDK2 YJU2B PIGS HSPA12A PODXL2 CRTC2 NECTIN2 RAB11FIP5 SCAMP3 CRYZL1 KIFC1 ELMO2 PAFAH1B2 NR1H2 MAPK12 SLU7 JMJD6 DHRS4 BLTP2 LRRC23 SHKBP1 CLK2 ZNF197 MRM2 HDAC3 HDAC10 ZBTB45 PSMD9 AKAP8L SLC25A44 MCOLN1 MTARC2 E2F1 ENO2 SOS2 DSCC1 KLHL12 MRPS18B BRPF1 CWC25 NOL9 BDH2 MBOAT7 BNIP2 DTX3 BBS7 GPATCH3 LSR EEF1AKMT3 FBXL19 ATXN7L2 ENTPD2 DHRS13 LRRC8E HPS1 STIM1 SEMA4C PBXIP1 ASF1B ATAT1 TMEM109 MRPL10 IL17RC ICAM3 ATP6AP1 CORO2A GTF2H4 NDUFB6 USP54 GSTO1 CCDC159 MCRIP2 ZNF530 STYXL1 SIN3A SRF CGN PITPNA RAB26 SPNS1 CLN6 ZNF512B MAFG PUF60 ADAM15 CXXC1 WBP2 MEN1 NDUFA7 STX5 CAMTA2 RNF31 SIDT2 CHD4 NEK8 MRPL38 GLYR1 NDRG4 MTA2 ANKRD13D ATP6V0C WDR90
Column: MSB-18-e10682-s013.xlsx-Dataset_EV8-SLC35E2
Caption: the rest of the analysis, unless indicated otherwise (see Materials and Methods and Dataset **[Link]**)  Dataset EV8  Click here for additional data file

Genes (166): MTG2 SPMIP5 VARS2 PPP1R37 PIP4K2B PNPLA6 GOLGA1 MLH3 INPP5K ALDH4A1 TAGLN SCML1 IRF9 EPN1 LTBP4 GTF2A2 FLOT2 SCRIB TMC4 RRM1 USF2 SPAG7 MAN2C1 ZBED8 PLEKHG5 TRAF4 TOMM40 SRRT FAM50A PHLDB3 CUL9 HDAC10 TOPORS CCDC138 POLD1 ELK1 MBD1 SLC35A2 DONSON TMEM120A TUFT1 PRKAG1 IL10RB SETD6 GPN2 DBP MAD1L1 VCPKMT ZNF8 THOC5 PHTF1 ATAT1 VARS1 TMEM132A ENTREP3 BBS1 SMARCD1 RHOT2 MTARC1 MTF1 ZNF134 CTNNAL1 NDUFS8 TUT1 STX5 WSB2 UCKL1 VTI1B RAVER1 RIT1 PCBP4 PTK7 ANKRD39 NOP2 DENND4B ABCB6 TRIM14 PLPPR2 CYB561D1 TSFM AKAP8 LAMTOR3 IPO4 NDST2 LAT MTSS2 UNC13D TM2D3 PYROXD2 MAP4K2 SYNE4 OSBPL7 TRIM65 CTSK RSKR TRAF7 SLC27A5 RABIF SLC35H1 CFAP251 MIF4GD SIGIRR NECAB3 DIAPH1 GMIP INTS15 ABTB1 RGL2 NOL7 RAB5B WDR90 DHRS4L2 GNB5 CUL7 ZNF35 TUBGCP6 ENO2 SIDT2 PSMG1 SLC9B2 CFAP44 AMDHD2 EBP SFXN5 ORAI3 HMCES GSTO2 C6orf136 SLC26A6 ATN1 PHF1 CCNA2 PPP3CB MRI1 GDI1 ZNF410 PCYT2 IRAK1 THAP3 EFNA4 GALE UNC119 MXRA7 DMPK MPZL3 TAF2 PMF1 PMVK SSH3 ROGDI TRIP6 MAP2K7 CCNDBP1 SCAMP3 WDR35 MYO1C CD320 CALML4 NPDC1 XRN1 NXF1 OGG1 ARHGEF25 CRELD1 SIRT7 PRKACA
Column: MSB-18-e10682-s013.xlsx-Dataset_EV8-CDK11A
Caption: the rest of the analysis, unless indicated otherwise (see Materials and Methods and Dataset **[Link]**)  Dataset EV8  Click here for additional data file

Genes (153): FGF11 GPATCH3 NDUFA7 PUF60 SIRT5 SOS2 ATP13A1 ATP6V0C RDH11 DSCC1 DHRS4 EEF1AKMT3 BRWD1 SPNS1 HDAC10 INPP5K CLK2 SUN1 CRTC2 PARP10 CCDC106 WDR90 CCDC88B CUX1 NDUFB6 ZNF530 ABHD14B E2F1 U2AF2 SLC12A9 KHDC4 INTS2 CDK2 PTPN22 CAMTA2 SEMA4C IFFO2 UFD1 DPP3 SLC25A44 TMEM245 POLD1 STX5 PAFAH1B2 PTGR2 JPH4 DDX41 CLN6 RELB GLYR1 MAPKBP1 MRM2 SF3B2 CWC25 STYXL1 WBP2 PCNX3 SIDT2 ZNF76 MAPK12 ATXN7L2 TRIP6 CHD4 SCAI PITPNA PHF13 CXXC1 WDR74 DMWD STIM1 SCAMP2 SIN3A ZNF649 MAFG MRPL10 MAPK11 YJU2B HPS1 ZNF197 SCAMP3 SIRT7 ELMO2 KLC4 KIFC1 DNAJB14 SLU7 NR1H2 SLC25A19 BNIP2 ATG9A ATP6AP1 ADAM15 SLFN13 MECP2 MRPL38 RAB8A CD27 PIM2 TM9SF1 MVD MEN1 COPG1 RSBN1 CRYZL1 PIP4K2C PBXIP1 SRF DTX3 SPICE1 GEMIN7 KAT2A MCRIP2 MRPL2 FBXL19 SS18L1 ARHGAP30 BRPF1 NIPSNAP1 TAPBP YWHAB NBR1 USP54 DPY30 DHRS13 ZNF544 ATAT1 MTA2 BDH2 ATR NIBAN3 GTF2H4 GDI1 ZDHHC4 TMEM62 GRAMD1C AKAP8L ASF1B NECTIN4 INPP5B HSD17B14 TBCCD1 MEI1 ANO9 RANBP2 SNAPC4 CAMK2G USP4 ACYP1 ARMH3 MCOLN1 KLHL12 HMGCL NEK8
Column: MSB-18-e10682-s006.xlsx-Dataset_EV7-SLC35E2
Caption: the rest of the analysis, unless indicated otherwise (see Materials and Methods and Dataset **[Link]**)  Dataset EV7  Click here for additional data file

Genes (153): USF1 CUL7 CCDC138 ULK3 GET4 PYROXD2 DTX3 TAGLN VCPKMT RSBN1 EFNA4 JMJD7 GDI1 ZDHHC23 PMVK OSBPL7 DONSON MBD1 OGG1 AP1G2 RHOT2 CYB561D1 SLC35H1 ALDH4A1 AKAP8 MYO1C ARHGEF25 SPIB VARS2 THOC5 LAT RGL2 CARD9 SRRT MEMO1 PHTF1 TSFM UNC13D CD320 CYBA SLC35A2 TAPBPL VTI1B INPP5K GPN2 PSMG1 C6orf136 CHRNB1 NOP2 ZNF8 COLGALT1 GMIP IPO4 ORAI3 ZNF134 PMF1 TMEM120A DENND4B STX5 U2AF2 MTG2 SIPA1 SLFN12 CALML4 IRAK1 GTF2A2 BCAT2 SIGIRR SIDT2 DHX58 THAP3 BBS1 PRKACA C22orf39 TUT1 DHRS4L2 TRIM65 MTF1 ANKRD39 HSH2D CCNDBP1 DOK3 PNPLA6 PCYT2 PLEC RPS6KA4 POLD1 TAF2 RABIF CLASRP SCRIB SIRT7 GALE RRM1 INTS15 CCDC134 TMEM106A PCBP4 PPP3CB FAM50A PHF1 WDR90 MAD1L1 DEF6 NECAB3 ZNF577 RIT1 SPAG7 TUBGCP6 DMPK LAMTOR3 MIF4GD MAPK12 CTNNAL1 C3orf62 PIP4K2B TOPORS HMCES XRN1 CFAP44 SLC9B2 PABPC1L BRIP1 PACS1 CUL9 ABCB6 GOLGA1 FLOT2 EPN1 HDAC10 NDST2 SH2B2 MRI1 RAB5B NXF1 CRYGS MLH3 ENTREP3 NOL7 TRIP6 PTK7 ZNF35 PPP1R37 ZNF410 MAP4K2 SCAMP3 ARHGAP30 KCNIP2 ZBED8 MAN2C1 TRAF4 AMDHD2 ROGDI
Column: MSB-18-e10682-s006.xlsx-Dataset_EV7-CDK11A
Caption: the rest of the analysis, unless indicated otherwise (see Materials and Methods and Dataset **[Link]**)  Dataset EV7  Click here for additional data file

Genes (171): PACSIN3 COPG1 GPATCH3 ATAT1 MRM2 ZNF512B ANKRD13D RELB KMT2D PIP4K2C ATP13A1 ZBTB45 E2F1 GPC2 BRPF1 MAPK11 TMEM109 VAC14 FNBP4 DSCC1 NOP2 ZNF197 RDH11 TMEM245 GLYR1 PRMT5 RAB5B MAPKBP1 CDK2 GEMIN7 FBXL19 NDRG4 HPS1 PITPNA TSEN54 FN3K SIRT7 SRF VSIG10 TM9SF1 TARS2 TRIP6 YJU2B INPP5B BLTP2 SEMA4C TARS3 ASIC1 SF3B2 BBS7 MRPS18B HMGCL NEK8 LSM2 ATG9A MRPL2 CHD4 USP4 U2AF2 CCDC40 AKAP8L INPP5K PBXIP1 CUX1 KLHL12 BRD8 NDUFB6 ETHE1 STX5 CWC25 DPY30 ZNF530 CXXC1 EEF1AKMT3 PODXL2 IFFO2 CHD8 AXL ELMO2 STIM1 ASF1B ATP6V0C CCDC159 CAMK2G MTARC2 PIKFYVE GPR162 ACYP1 NIPSNAP1 CA11 MCRIP2 RNF31 DTX3 PARP10 ABHD14B SCAMP2 MEN1 DPP3 MAPK12 HSD17B14 MCOLN1 NDUFA7 PHF13 ATR PTGR2 MTA2 PCNX3 HDAC10 PIGS PLEKHA4 KLC4 SS18L1 DHRS4 IFNAR2 RSBN1 SLC25A44 SPNS1 PAFAH1B2 CELSR3 CCT6A ARHGAP11A MPP4 BRWD1 MECP2 LRRC23 CCDC183 SLC12A9 KHDC4 MRPL38 TAPBP CRTC2 GTF2H4 SIRT5 PUF60 KIFC1 MRPL52 DMWD P3H3 BNIP2 SOS2 SH2D5 BDH2 STYXL1 SHKBP1 ENO2 DNAJB14 USP54 SLC35E2B NOL9 PPRC1 ARNT SLC25A19 ALS2 CRYZL1 NR1H2 ADAM15 PCNA ARAP3 RAB11FIP5 RAB26 PIM2 MLLT6 ATXN7L2 GPR173 IL17RC MAFG ICAM3 MATN3 NECTIN2 PORCN KDM3B
Column: MSB-18-e10682-s004.xlsx-Dataset_EV9-SSU72
Caption: the rest of the analysis, unless indicated otherwise (see Materials and Methods and Dataset **[Link]**)  Dataset EV9  Click here for additional data file

Genes (171): ALDH4A1 ARHGEF25 WDR90 SLC35A2 CDK11A AGBL2 SUMF2 RSKR LAMTOR3 NOL7 CUL9 CLASRP TSPYL2 KIF17 MRI1 NOP2 TMEM237 TMEM120A GPN2 GTF2A2 SIDT2 POLD1 JMJD7 SLC9B2 C3orf62 C6orf136 MTG2 IRAK1 DBP PHLDB3 VCPKMT PRKACA CTNNAL1 TUT1 TRIP6 BBS1 SUPT16H CD320 TSFM DHRS4L2 PCBP4 LTBP4 BCAT2 DMPK TBCD VARS1 ATAT1 MMP14 P3H3 NOLC1 TMEM132A WSB2 PYROXD2 EPN1 TRIM65 EBP ROGDI UCKL1 DONSON CUL7 NME5 DENND4B REEP2 SCG5 ANKRD39 CCNA2 PMVK LLGL2 RBM23 RIT1 PLPPR2 UNC119 CISD3 TM2D3 PTK7 SSH3 THOC5 ECM1 ORAI3 MLH3 TRAF4 SCRIB MPP4 MAPK12 TAF2 EFNA4 ENO2 PHF1 HSD17B14 MTSS2 DTX3 ULK3 MTF1 MTARC1 GMIP IL10RB HDAC10 FCHSD1 PPP3CB PLEC ZNF410 VARS2 XRN1 AMDHD2 GALE HNRNPUL1 GAA CYB561D1 NECAB3 RGL2 MAD1L1 ZNF35 PMF1 RABIF ARFGAP2 AKAP8 HMCES MAP4K2 TOPORS CTSK MBD1 PCYT2 RAVER1 SMARCD1 ZNF134 RRM1 ATN1 THAP3 TOMM40 PPP1R37 PRKAG1 INPP5K SLC27A5 SFXN5 PHTF1 PIP4K2B SIRT7 GNB3 LAT OGG1 MEMO1 ABTB1 SH2B2 TRAF7 CRELD1 PTH2R SLC26A6 MYO1C WDR35 RABL6 PACS1 NXF1 NDST2 VTI1B TUBGCP6 MIF4GD PSMG1 IFFO1 SUOX ABCB6 TMEM230 SLC35H1 SIPA1 SRRT GAL3ST4 PNPLA6 IPO4 PLEKHG5 SETD6 IRF9 RAB5B
Column: MSB-18-e10682-s004.xlsx-Dataset_EV9-TMEM240
Caption: the rest of the analysis, unless indicated otherwise (see Materials and Methods and Dataset **[Link]**)  Dataset EV9  Click here for additional data file

Genes (245): DROSHA CPSF6 DDX59 PPIL4 DDX47 PA2G4 SRSF5 FTO NUSAP1 LARP4 SLTM FXR1 SUB1 TFIP11 AUH FKBP4 SUCLG1 SF1 RBM15 RECQL TARDBP HNRNPC PRPF8 EIF4B HLTF PSIP1 FUBP3 AKAP8 DDX5 ATP5F1C NKRF IGF2BP3 G3BP1 HSPD1 DDX51 CCAR2 KHDRBS1 SBDS GTF2F1 HNRNPUL1 ILF3 PRPF6 HNRNPA0 EIF2S1 NFX1 NPM1 STIP1 SSRP1 RBM22 SND1 EIF3D FAM120A NUFIP2 UTP18 CCDC124 PHF6 U2AF1 AQR TRIM56 PABPC4 SRPK2 PABPN1 ASCC1 TRA2A DHX30 PNPT1 SRSF9 CPEB4 SRFBP1 MSI2 DDX21 XRCC5 RCC2 RBFOX2 PTBP1 CSTF2 PPP1R8 HNRNPU AGO1 KRR1 DDX52 SMN1 RBM27 PUM1 HNRNPA2B1 HNRNPF SF3B4 RPS3 EIF4G1 RPS5 CKAP4 WRN RPS10 HNRNPAB HNRNPD YBX3 UPF1 SUGP2 KIF1C LSM11 NOL12 HNRNPA1 HNRNPL SERBP1 EIF4G2 RPS19 SRSF3 FMR1 DDX55 PES1 SNRNP200 HNRNPK FASTKD2 NONO PARN TRIP6 CSTF2T GEMIN5 DNAJC21 MAGOH ILF2 DAZAP1 NELFE FUS XRCC6 ADAR AARS1 PUM2 XPO5 ABCF1 DKC1 EWSR1 MTPAP GPKOW STAU1 BCLAF1 AGO2 METAP2 CIRBP MATR3 PKM YTHDC2 AATF PABPC1 AKAP8L CEBPZ PUS1 G3BP2 RBM25 RRP9 SAFB2 BOP1 AGGF1 DDX27 U2AF2 RBM34 TUFM RBM47 ZC3H8 MAK16 EIF4A3 AKAP1 DDX24 EIF3A FASTKD4 SUPT6H HDGF NIP7 NAA15 MARK2 CNOT7 RPS3A RPL23A EEF2 EIF3G UCHL5 CALR RBM17 DNAJC2 SMNDC1 TIA1 XRN2 IGF2BP2 APOBEC3C RTF1 SNRNP70 ESF1 RACK1 EFTUD2 DDX28 SFPQ UPF2 RBM39 RAVER1 PCBP2 FASTKD1 UBE2L3 SUPV3L1 SF3A3 RPS2 MBNL1 GLRX3 KHSRP GRSF1 SRSF1 SLBP TAF15 NCBP2 BUD13 ZRANB2 WDR3 LIN28B SART3 CELF1 SSB DDX1 TIAL1 GRWD1 SF3B1 LARP7 BCCIP ETF1 PUF60 RO60 ZNF622 SRSF4 PCBP1 NUP35 HNRNPLL NSUN2 ACO1 DDX3X DDX19B EIF2S2 PPIG CPSF7 HNRNPM UTP3 QKI SRP68 EXOSC9 CCAR1 DDX6 FIP1L1 WDR43
Column: MSB-18-e10682-s002.xlsx-Dataset_EV11-Factor_KD
Caption: in a tandem pair, while not affecting the upstream gene (Fig 6 and Dataset **EV11**)  Dataset EV11  Click here for additional data file

Genes (158): ATP13A1 DHRS13 MYO5C VAC14 CRYZL1 MRPL38 SCAI USP54 STYXL1 NHS ATP6AP1 YJU2B TMEM109 CCDC88B AXL SS18L1 TARS2 LAMB2 FBXL19 WBP2 VSIG10 PACSIN3 SIRT5 CWC25 LRRC8E SEMA4C ABHD14B ANKRD13D MAPK12 PIGS RELB MLLT6 GLYR1 MEN1 EEF1AKMT3 CLN6 LSR INPP5B UFD1 PAFAH1B2 DHRS4 NIPSNAP1 ELMO2 CRTC2 MVD BBS7 INPP5K NDUFA7 BDH2 SGO2 NDUFB6 SLU7 CNN2 DDX41 WDR74 HYAL1 ACYP1 RSBN1 IFNAR2 GEMIN7 ENO2 BRPF1 MCRIP2 MRPL10 COPG1 RNF31 U2AF2 KLHL12 PARP10 MRPL2 ZNF197 CAMTA2 DSCC1 RANBP2 CAMK2G CORO2A HDAC10 PITPNA TMEM245 GPI ZNF530 PODXL2 HORMAD1 TBCCD1 RAB11FIP5 DNAJB14 MECP2 TMEM62 FIS1 PTGR2 HDAC3 E2F1 HPS1 ATP6V0C GRAMD1C MAFG PIM2 AKAP8L ABCA7 GTF2H4 NEK8 DPP3 JMJD6 ZDHHC4 ATG9A SHKBP1 SF3B2 RAB5B MRM2 INTS2 HMGCL PUF60 BNIP2 SIRT7 GPATCH3 STX5 ASIC1 CXXC1 SCAMP2 MCOLN1 TARS3 PCNX3 USP4 CLK2 TSEN54 SLC25A19 WDR90 SIN3A CCDC106 TRIP6 ALDH3B1 SLC12A9 DMWD SLC25A44 RAB26 NDUFA13 ATXN7L2 SOS2 TAPBP SPICE1 RNPS1 KIFC1 SYPL2 IL17RC NR1H2 LRRC23 LSM2 ATR GDI1 MTA2 SRF NECTIN2 ZNF544 ARAP3 TM9SF1 FBXW10B ADAM15 PBXIP1
Column: MSB-18-e10682-s008.xlsx-Dataset_EV6-SLC35E2
Caption: the rest of the analysis, unless indicated otherwise (see Materials and Methods and Dataset **[Link]**)  Dataset EV6  Click here for additional data file

Genes (158): NDST2 NECAB3 GOLGA1 CTNNAL1 WDR90 CD320 OSBPL7 VARS2 BBS1 ECI1 WSB2 CRELD1 UNC13D HMCES HDAC10 SUOX SLC9B2 AKAP8 USF2 SIRT7 SRRT PNPLA6 MTSS2 TOMM40 TSFM RHOT2 MAN2C1 ORAI3 ARFGAP2 PACS1 ABTB1 XRN1 MBD1 DOK3 SCRIB PHF1 SPAG7 DENND4B EPN1 MXRA7 ABCB6 GMIP YJEFN3 TVP23C-CDRT4 ABCA7 VCPKMT CRYGS GPN2 DHRS4L2 ENO2 CCNDBP1 IPO4 DONSON ZBED8 TM2D3 USP19 CISD3 UNC119 FCHSD1 CFAP44 PCBP4 CCDC138 ZNF35 INPP5K ATN1 INTS15 PHTF1 SSH3 SFXN5 ECM1 LLGL2 PYROXD2 ZNF8 SLC35A2 GTF2A2 SIDT2 MYO1C MIF4GD SIPA1 C22orf39 PPP1R37 PCYT2 SCML1 TRIM65 MTG2 TRIP6 GALE IL10RB HNRNPUL1 PMVK LAMTOR3 CYBA FAM50A ANKRD39 SLC35H1 HYAL3 MRI1 GNB5 SCAMP3 TRAF4 MAP4K2 TOPORS STX5 TMEM132A ULK3 VARS1 RABIF ZDHHC23 ZNF410 DMPK EFNA4 PPP3CB CLDN15 OGG1 CALML4 THOC5 GDI1 MTF1 MAD1L1 POLD1 CLASRP ZNF134 DIAPH1 RPS6KA4 CUL9 CUL7 TUBGCP6 GOLPH3L TRAF7 AOX1 PLEC NOL7 TRIM14 CCNA2 C3orf62 ATXN7L2 IRAK1 PMF1 NDUFS8 BRIP1 U2AF2 TUT1 PIP4K2B RGL2 MAP2K7 PDCD2L ARHGAP45 SMARCD1 IRF9 TAF2 AMDHD2 MLH3 ROGDI CYB561D1 LTBP4 TMEM120A FLOT2 NXF1
Column: MSB-18-e10682-s008.xlsx-Dataset_EV6-CDK11A
Caption: the rest of the analysis, unless indicated otherwise (see Materials and Methods and Dataset **[Link]**)  Dataset EV6  Click here for additional data file

Genes (202): SEMA4C RAB26 HPS1 CRTC2 SPNS1 SLU7 FAM219A LTV1 GRAMD1C ZDHHC4 BDH2 SLC25A19 RELB SIRT5 MAPKBP1 RSBN1 INCA1 INPP5B TAS1R1 SS18L1 SIRT7 PHF13 WDR90 DHRS4 DDX41 TRAPPC10 TMEM245 MVD ASIC1 KDM3B NECTIN4 PTPN22 PIKFYVE CCDC106 SEPTIN3 CLK2 STX5 MCOLN1 RNF31 USP4 SYMPK CD27 THRAP3 NHS ENO2 SCAI DHRS4L2 UFD1 DNAH12 ABCA7 PRUNE1 CCDC183 FBXW10 ZBTB32 IL17RC KMT2D ALKBH6 PLA2G6 ARHGAP30 CWC25 FIS1 DNAJB14 MRPL2 SSU72 KLC2 U2AF2 FGF11 CXCL17 DSCC1 CUX1 INTS5 SUN1 ARAP3 DRG2 BNIP2 UXT LRRC8E VARS1 SRF GEMIN7 POLD1 SPICE1 ATXN7L2 CA11 TARS2 TUT1 DPY30 CAMK2G ATP13A1 ADCK2 FBXW10B IL17RE VSIG10 ZBTB45 AKAP8L PCNX3 CAMTA2 ARMH3 MYO5C FN3K EMILIN1 WBP2 ADAM15 NBR1 KLC4 NOL9 RAB1B ZNF197 SIDT2 AOC2 HDAC10 CCDC40 FBL ANKRD2 CORO2A MPP4 SLC25A44 SYP TARS3 ATR ANKRD13D CGN NDUFB6 KHDC4 FUT1 PHGR1 ZNF76 SCAMP3 PRRG2 PITPNA SLC25A34 ATP6AP1 RAB11FIP5 MTARC2 GSTO1 PACSIN3 LRRC23 MRPL38 MAPK12 GTF2H4 USP54 SIN3A CSF3R CLN6 MPZL2 AP2M1 ZNF544 PTGR2 VPS72 BAIAP2L2 SMPDL3B TAPBP NECTIN2 MRPL10 SLC35E2B CRAMP1 PBXIP1 ABHD14B JMJD6 ARHGAP11A IFFO2 PIM2 ALS2 PUF60 TRIP6 LAMB2 PSMD9 TBCCD1 HYAL1 ANO9 HDAC3 PRMT5 RPL26 FDXR KLHL12 SNAPC4 CALHM1 E2F1 EEF1AKMT3 CHD4 MTMR4 SPIB ALDH3B1 UBTD1 BRWD1 TMEM62 ELMO2 CXXC1 BLTP2 MEI1 MAPK11 UFC1 INTS2 IFNAR2 CELSR3 ARNT ACLY SLC12A9 PMS2 ZNF649 DVL3 IRF6
Column: MSB-18-e10682-s003.xlsx-Dataset_EV10-KLHL17
Caption: the rest of the analysis, unless indicated otherwise (see Materials and Methods and Dataset **[Link]**)  Dataset EV10  Click here for additional data file

Genes (202): WBP2NL KCNIP2 TRAF7 GANAB TAPBPL DISP2 PSMG1 SLC27A5 SRRT SLC9B2 RAB1B ECM1 ZDHHC23 CUL9 NOP2 GMIP PCYT2 ENO2 CUL7 BNIPL GNB5 SPMIP6 FCHSD1 PLEKHG5 PYROXD2 RHOT2 SSH3 SLC35H1 CALHM2 TM2D3 PRKAG1 TRIP6 ALDH4A1 ELK1 WSB2 IL10RB MEI1 ZBED8 EEF1G ARHGAP45 DENND4B CFAP44 ZC2HC1B TRIM14 PPP3CB GRIN2C PNPLA6 NDUFB2 CALML4 REEP2 MRPS15 EFNA4 VWA7 DBP MTG2 CAMTA2 SCG5 CYBA C22orf39 EPN1 MTARC1 CCDC134 SPAG7 TAF2 KHK LAT C3orf62 CLDN15 TAGLN XKR8 MYO15A ENTREP3 BAIAP2L2 TSFM TMEM82 ABCF3 CDK11A SLC26A6 INPP5K RSPH10B LAMTOR3 ANKRD39 DYRK1B MAP2K7 GDI1 SLC35A2 KMT2B MBD1 IL17RC CFAP251 RSBN1 IRF9 MIF4GD AOC3 MXRA7 CLASRP TUFT1 CHRNB1 MEMO1 HDAC10 LIPE MAPK12 C1orf74 TOPORS PHTF1 TOMM40 RBM23 USP19 ASB14 CRELD1 JMJD7 MAN2C1 ZNF8 IZUMO1 XRN1 INTS15 PPP1R37 GTF2A2 DEF6 TMOD4 ARHGAP30 AKAP8 SIPA1 HOGA1 THAP3 CRYGS RABL6 NOL7 SIGIRR DHRS4L2 SPIB QRICH1 GOLGA1 RSKR RIT1 TBCD DIAPH1 CYB561D1 KRABD2 ZBTB48 RSPH6A SFXN5 GET4 TUBGCP6 ATN1 TRIM65 MPP4 MPZL3 SYNE4 USP21 CARD9 SLC16A8 PRICKLE3 NXF1 NDUFS8 AP2M1 TMEM106A NDST2 ARFGAP2 CCNDBP1 NECAB3 HSF5 ANKRD2 HYAL3 CTNNAL1 U2AF2 SCML1 DOK3 PRR12 VARS2 ZNF410 MNMIP1 TMEM237 MYBPC2 TVP23C-CDRT4 USF1 GSTO2 PCBP4 UNC13D MTF1 SH2B2 SMARCD1 KLHL11 PTH2R PTK7 TMEM240 RABIF GAA PMVK RGL2 PWP2 BRIP1 SCRIB TVP23B CNIH2 CTSK PIP4K2B PMF1 ZNF35 OSBPL7 ZNF577 SCAMP3
Column: MSB-18-e10682-s003.xlsx-Dataset_EV10-PLEKHN1
Caption: the rest of the analysis, unless indicated otherwise (see Materials and Methods and Dataset **[Link]**)  Dataset EV10  Click here for additional data file

Genes (180): KDM3B VAC14 PACSIN3 MRPL52 RAB5B CGN DSCC1 KHDC4 CRYZL1 ACYP1 MCRIP2 MRM2 SRF DPY30 AOC2 ZBTB45 SYP YJU2B KLHL12 MAPK11 HSD17B14 FBXL19 CELSR3 WBP2 ASF1B GDI1 MATN3 RELB PIGS LSR BRPF1 CRTC2 CORO2A CCDC88B MRPL2 ANKRD13D RDH11 ATR IFNAR2 TARS2 ARHGAP11A ZNF530 CAMK2G IFFO2 AXL CXXC1 INTS2 SEMA4C ICAM3 NIPSNAP1 NR1H2 HPS1 ZNF512B P3H3 PARP10 LRRC23 TMEM245 SCAI DNAJB14 ZNF544 LRRC8E ARAP3 PIP4K2C SCAMP2 NDUFA7 ODAD4 MAFG PODXL2 MEN1 GPR162 DDX41 MLLT6 CLN6 BDH2 MRPL10 SPNS1 KMT2D GPR173 JPH4 SLC25A19 PLEKHA4 KLC4 ADAM15 CLK2 DCHS1 DHRS13 DHRS4 JMJD6 WDR74 SIRT7 MAPK12 ATP6AP1 TARS3 GEMIN7 E2F1 IL17RC STX5 ATP13A1 SGO2 PRMT5 MRPL38 PPRC1 LSM2 TRAPPC10 SYPL2 SIN3A TAPBP ATXN7L2 PTGR2 PSMD9 VSIG10 GPATCH3 RAB11FIP5 HDAC3 NECTIN2 TM9SF1 NHS PCNX3 CWC25 GTF2H4 ZNF649 TMEM62 USP54 DMWD PAFAH1B2 CD27 SPICE1 PITPNA DPP3 CDK2 WDR90 TMEM109 EEF1AKMT3 LAMB2 SLU7 ASIC1 ABHD14B SUN1 NDRG4 SOS2 DNAAF3 SIDT2 HMGCL RANBP2 SHKBP1 MTA2 ZNF497 HDAC10 RNPS1 GRAMD1C CAMTA2 TRIP6 USP4 GLYR1 ETHE1 HORMAD1 SS18L1 MCOLN1 NEK8 AKAP8L CHD8 BRWD1 ZNF197 ELMO2 RSBN1 FGF11 COPG1 CA11 PBXIP1 AFAP1L1 CUX1 INPP5B FURIN SCAMP3 ENO2 ATAT1 RNF31 CCDC159 DTX3 STYXL1
Column: MSB-18-e10682-s011.xlsx-Dataset_EV4-PHF13
Caption: the rest of the analysis, unless indicated otherwise (see Materials and Methods and Dataset **[Link]**)  Dataset EV4  Click here for additional data file

Genes (180): MAN2C1 SFXN5 SRRT AOC3 FAM50A ENTREP3 NECAB3 CUL7 ZNF8 PCYT2 MEMO1 ATN1 DMPK DENND4B ECI1 POLD1 TNNI3 LTBP4 NDST2 GOLGA1 SCAMP3 THOC5 GMIP GET4 PCBP4 MRI1 PPP3CB VARS2 NOLC1 PRKACA ZDHHC23 SLC26A6 IRF9 WDR90 MTG2 SETD6 P3H3 PYROXD2 TUBGCP6 ZNF134 PHTF1 C3orf62 RAB5B HNRNPUL1 DTX3 TUFT1 MLH3 EFNA4 PRICKLE3 REEP2 CISD3 VTI1B SLC9B2 AP1G2 TRAF4 ORAI3 CLASRP ATXN7L2 ABTB1 GDI1 INPP5K GALE TPP1 DONSON TMEM132A DIAPH1 SPAG7 ZNF577 OGG1 RABIF PMVK MBD1 PHLDB3 LAT ZNF410 TMEM120A GNB3 TAGLN DOK3 CYB561D1 GRPEL2 PRKAG1 AKAP8 SUPT16H ARFGAP2 SIPA1 CHRNB1 TM2D3 RBM23 SSH3 TRIM65 PTK7 BRIP1 CFAP44 IL10RB WDR35 HSD17B14 SIDT2 MAP4K2 GOLPH3L CD320 BCAT2 CCNDBP1 CCDC138 ALDH4A1 ZBED8 PLEC DHRS4L2 PPP1R37 NXF1 PSMG1 RAVER1 ENO2 A1BG TSPYL2 RIT1 RPS6KA4 SIRT7 GPN2 MTSS2 PIP4K2B SMARCD1 ULK3 FES VCPKMT CUL9 RGL2 LAMTOR3 ROGDI ANKRD39 PNPLA6 STX5 MMP14 ZNF35 OSBPL7 CRELD1 HMCES UCKL1 DBP RHOT2 AOX1 TAPBPL USF2 MAPK12 SH2B2 FLOT2 PWP2 MTF1 HDAC10 XRN1 CFAP251 PLPPR2 SCG5 MAD1L1 CTNNAL1 SLC35H1 SUOX USP19 ECM1 CNP MAP2K7 SLC27A5 SCML1 C6orf136 BBS1 CALML4 WSB2 ARHGEF25 VARS1 TAF2 TRIM14 UNC119 TOMM40 MIF4GD TUT1 IPO4 MXRA7 UNC13D TSFM FCHSD1
Column: MSB-18-e10682-s011.xlsx-Dataset_EV4-THAP3
Caption: the rest of the analysis, unless indicated otherwise (see Materials and Methods and Dataset **[Link]**)  Dataset EV4  Click here for additional data file

Paper: PMC8972054
